Paper: PMC9433725
Source: Rummagene, which extracts columns of genes from supplementary tables. Genes are given as human symbols even where the study used another organism, and not in the table's order.

Column: supplementary_table_6_ddac074.xlsx-Supplementary_Table_6-Supplementary_Table_6_Transcription_start_sites_annotated_for_each_gene_of_interest_Coordinates_are_in_GRCh37
Caption: From all these, 5000 bp upstream to the TSS were included in the design (**Supplementary Material, Table S6**)  Click here for additional data file
Genes (15): ASIP, ATM, CASP8, CDKN2A, CFLAR, CLPTM1L, FAM3B, FTO, MTAP, MX2, MYEOV, NOX4, PICK1, PLA2G6, SETDB1
